Gene lists read by software from the paper's tables and supplementary files (Rummagene). Names were converted to human gene symbols, whatever the organism studied; row order is not kept.

Genes (365): AADAT, AANAT, AASS, ACAD8, ACADSB, ACAT1, ACMSD, ADI1, ADO, AFMID, AGMAT, AGXT, AGXT2, AHCY, AIMP1, AIMP2, ALDH18A1, ALDH4A1, ALDH6A1, ALDH7A1, ALDH9A1, AMD1, AMDHD1, AMT, APIP, ARG1, ARG2, ASL, ASMT, ASNS, ASPA, ASPG, ASPNAT, ASRGL1, ASS1, AUH, AZIN1, AZIN2, BBOX1, BCAT1, BCAT2, BCKDHA, BCKDHB, BCKDK, BHMT, BHMT2, CARNMT1, CARNS1, CBS, CDO1, CGA, CHDH, CKB, CKM, CKMT1A, CKMT1B, CKMT2, CPS1, CRYM, CSAD, CTH, DAO, DARS1, DBH, DBT, DCT, DDC, DDO, DHTKD1, DIO1, DIO2, DIO3, DLD, DLST, DMGDH, DUOX1, DUOX2, ECHS1, EEF1E1, EEFSEC, ENOPH1, EPRS1, ETHE1, FAH, FAU, FMO1, FOLH1, FTCD, GADL1, GAMT, GATM, GCAT, GCDH, GCSH, GLDC, GLS, GLS2, GLUD1, GLUD2, GLUL, GNMT, GOT1, GOT2, GPT, GPT2, GRHPR, GSR, GSTZ1, HAAO, HAL, HAO1, HDC, HGD, HIBADH, HIBCH, HNMT, HOGA1, HPD, HSD17B10, HYKK, IARS1, IDO1, IDO2, IL4I1, INMT, IVD, IYD, KARS1, KGD4, KMO, KYAT1, KYAT3, KYNU, LARS1, MARS1, MAT1A, MCCC1, MCCC2, MPST, MRI1, MTAP, MTR, MTRR, NAALAD2, NAGS, NMRAL1, NNMT, NQO1, OAT, OAZ1, OAZ2, OAZ3, OCA2, ODC1, OGDH, OTC, PAH, PAOX, PAPSS1, PAPSS2, PCBD1, PHGDH, PHYKPL, PIPOX, PNMT, PPM1K, PRODH, PRODH2, PSAT1, PSMA1, PSMA2, PSMA3, PSMA4, PSMA5, PSMA6, PSMA7, PSMA8, PSMB1, PSMB10, PSMB11, PSMB2, PSMB3, PSMB4, PSMB5, PSMB6, PSMB7, PSMB8, PSMB9, PSMC1, PSMC2, PSMC3, PSMC4, PSMC5, PSMC6, PSMD1, PSMD10, PSMD11, PSMD12, PSMD13, PSMD14, PSMD2, PSMD3, PSMD4, PSMD5, PSMD6, PSMD7, PSMD8, PSMD9, PSME1, PSME2, PSME3, PSME4, PSMF1, PSPH, PSTK, PXMP2, PYCR1, PYCR2, PYCR3, QARS1, QDPR, RARS1, RIDA, RIMKLA, RIMKLB, RPL10, RPL10A, RPL10L, RPL11, RPL12, RPL13, RPL13A, RPL14, RPL15, RPL17, RPL18, RPL18A, RPL19, RPL21, RPL22, RPL22L1, RPL23, RPL23A, RPL24, RPL26, RPL26L1, RPL27, RPL27A, RPL28, RPL29, RPL3, RPL30, RPL31, RPL32, RPL34, RPL35, RPL35A, RPL36, RPL36A, RPL36AL, RPL37, RPL37A, RPL38, RPL39, RPL39L, RPL3L, RPL4, RPL41, RPL5, RPL6, RPL7, RPL7A, RPL8, RPL9, RPLP0, RPLP1, RPLP2, RPS10, RPS11, RPS12, RPS13, RPS14, RPS15, RPS15A, RPS16, RPS17, RPS18, RPS19, RPS2, RPS20, RPS21, RPS23, RPS24, RPS25, RPS26, RPS27, RPS27A, RPS27L, RPS28, RPS29, RPS3, RPS3A, RPS4X, RPS4Y1, RPS5, RPS6, RPS7, RPS8, RPS9, RPSA, SARDH, SARS1, SAT1, SCLY, SDS, SDSL, SECISBP2, SEM1, SEPHS2, SEPSECS, SERINC1, SERINC2, SERINC3, SERINC4, SERINC5, SHMT1, SLC25A10, SLC25A12, SLC25A13, SLC25A15, SLC25A2, SLC25A21, SLC25A44, SLC36A4, SLC3A2, SLC44A1, SLC45A2, SLC5A5, SLC6A11, SLC6A12, SLC6A7, SLC6A8, SLC7A5, SMOX, SMS, SQOR, SRM, SRR, SUOX, TAT, TDO2, TH, TMLHE, TPH1, TPH2, TPO, TSHB, TST, TSTD1, TXN2, TXNRD1, TYR, TYRP1, UBA52, UROC1
Column: Table1.xlsx-Sheet1-Gene

Genes (1175): AAK1, ABHD17A, ABRACL, ACADVL, ACBD3, ACP1, ACTB, ACTG1, ACTN4, ACTR3, ADAR, ADGRE5, ADI1, ADRM1, AHNAK, AHSA1, AIP, AKAP13, AKR1A1, ALDOA, ALKBH7, ALOX5AP, AMD1, ANAPC11, ANAPC16, ANKRD11, ANKRD12, ANP32A, ANP32B, ANP32E, ANXA1, ANXA11, ANXA2, ANXA5, ANXA6, ANXA7, AP2M1, AP2S1, AP3S1, APEX1, APRT, ARF1, ARF4, ARF5, ARF6, ARGLU1, ARHGDIA, ARHGDIB, ARID5B, ARL4C, ARL6IP1, ARL6IP4, ARL6IP5, ARLN, ARPC1B, ARPC2, ARPC3, ARPC4, ARPC5, ARPC5L, ARPP19, ASAH1, ATF4, ATM, ATOX1, ATP1A1, ATP1B3, ATP5IF1, ATP6AP2, ATP6V0B, ATP6V0D1, ATP6V0E1, ATP6V1F, ATP6V1G1, ATRAID, AUP1, AURKAIP1, B2M, B4GALT1, BAG1, BANF1, BASP1, BAX, BBLN, BCAP31, BCAS2, BLOC1S1, BOD1L1, BPTF, BRD2, BRD4, BRI3, BRK1, BSG, BST2, BTF3, BTG1, BTG2, BTG3, BUB3, BUD31, C12orf57, C19orf53, C1QBP, C9orf78, CACYBP, CALM1, CALM2, CALM3, CALR, CAMLG, CAMTA1, CAP1, CAPG, CAPNS1, CAPZA1, CAPZA2, CAPZB, CARD16, CASP4, CAST, CCDC107, CCDC12, CCDC59, CCDC85B, CCNDBP1, CCNI, CCNL1, CCT2, CCT3, CCT4, CCT5, CCT6A, CCT7, CCT8, CD164, CD37, CD44, CD47, CD48, CD52, CD59, CD63, CD69, CD74, CD81, CD99, CDC26, CDC37, CDC42, CDC42SE1, CDK2AP2, CDKN1A, CDKN1B, CEBPB, CELF2, CFL1, CFLAR, CHCHD1, CHCHD10, CHCHD2, CHD2, CHMP2A, CHMP4A, CHMP5, CHURC1, CIB1, CIRBP, CISD2, CKLF, CKS2, CLDND1, CLEC2B, CLEC2D, CLIC1, CLINT1, CLK1, CLNS1A, CLTA, CLTB, CMC2, CMPK1, CMTM6, CNBP, CNPY2, COMMD3, COMT, COPA, COPE, COPS6, COPZ1, CORO1A, CORO1B, COTL1, COX14, COX17, COX20, COX4I1, COX5A, COX5B, COX6A1, COX6B1, COX6C, COX7A2, COX7A2L, COX7B, COX7C, COX8A, COXFA4, CPNE1, CREM, CRIP1, CSDE1, CSNK1A1, CSNK2B, CST3, CSTB, CTDNEP1, CTNNB1, CTSA, CTSB, CTSC, CTSD, CTSH, CTSS, CTSZ, CUTA, CXCR4, CYBA, CYC1, CYCS, CYLD, CYSTM1, DAD1, DAZAP2, DBI, DCTN3, DCXR, DDIT4, DDOST, DDT, DDX17, DDX24, DDX5, DEGS1, DERL1, DGUOK, DHRS7, DNAJA1, DNAJA2, DNAJB1, DNAJB11, DNAJB6, DNAJC1, DNAJC15, DNAJC3, DNAJC7, DNAJC8, DNPH1, DOCK8, DORIP1, DPM3, DPP7, DPY30, DRAP1, DSTN, DUT, DYNC1I2, DYNLL1, DYNLRB1, DYNLT1, ECH1, ECHS1, EDF1, EEF1A1, EEF1D, EEF2, EFHD2, EID1, EIF1, EIF1AX, EIF1B, EIF2S2, EIF2S3, EIF3D, EIF3E, EIF3F, EIF3G, EIF3H, EIF3I, EIF3K, EIF3L, EIF3M, EIF4A1, EIF4A2, EIF4A3, EIF4B, EIF4H, EIF5, EIF5A, EIF6, ELF1, EMC4, EMC6, EMC7, EML4, EMP3, ENO1, ENSA, ENY2, EPC1, EPSTI1, ERGIC3, ERH, ERP29, ERP44, ETFB, EVI2B, EVL, EWSR1, EZR, FAAP20, FABP5, FAM107B, FAM162A, FAM177A1, FAM50A, FAM89B, FAU, FDPS, FDX1, FIS1, FKBP11, FKBP1A, FKBP2, FKBP8, FLNA, FMNL1, FNBP1, FOS, FOSB, FOSL2, FOXP1, FTH1, FUNDC2, FUS, FXR1, FXYD5, GABARAP, GABARAPL2, GADD45B, GADD45GIP1, GAPDH, GCC2, GDI2, GHITM, GLIPR1, GLRX, GLRX5, GMFG, GNAI2, GNAI3, GNAS, GNB1, GNB2, GNG5, GPSM3, GPX1, GPX4, GRB2, GRN, GSPT1, GSTK1, GSTO1, GSTP1, GTF2A2, GTF2B, GTF2I, GTF3A, GTF3C6, GUK1, GYPC, HADHA, HAX1, HCLS1, HCST, HDGF, HDLBP, HEBP2, HERPUD1, HIF1A, HIGD2A, HINT1, HLA-B, HLA-C, HLA-DMA, HLA-DPA1, HLA-DPB1, HLA-DQA1, HLA-DQB1, HLA-DRA, HLA-DRB1, HLA-E, HLA-F, HM13, HMGB2, HMGN1, HMGN2, HMGN3, HNRNPA0, HNRNPA1, HNRNPAB, HNRNPC, HNRNPD, HNRNPDL, HNRNPF, HNRNPH1, HNRNPH3, HNRNPM, HNRNPUL1, HSBP1, HSD17B10, HSP90AA1, HSP90AB1, HSP90B1, HSPA1A, HSPA1B, HSPA5, HSPA9, HSPB1, HSPH1, IAH1, ICAM3, ID2, ID3, IDH2, IDI1, IER2, IER3IP1, IER5, IFI16, IFI27L2, IFI6, IFITM1, IGBP1, IK, IL2RG, IL32, IL7R, ILF2, IQGAP1, IRF1, IRF2BP2, ISCU, ISG15, ISG20, ITGB1, ITGB2, ITM2A, ITM2B, ITM2C, JAK1, JCHAIN, JOSD1, JTB, JUN, JUNB, JUND, KDELR1, KDELR2, KDM6B, KGD4, KIF5B, KLF13, KLF6, KMT2A, KPNB1, KRAS, KRT10, KRTCAP2, LAGE3, LAMP1, LAMTOR1, LAMTOR2, LAMTOR4, LAMTOR5, LAP3, LAPTM4A, LAPTM5, LCP1, LDHA, LDHB, LEPROTL1, LGALS1, LGALS3, LIMD2, LITAF, LMAN1, LMAN2, LMNA, LMO4, LRPAP1, LRRFIP1, LSM10, LSM2, LSM3, LSM4, LSM5, LSM6, LSM7, LSM8, LSP1, LTAP1, LY6E, M6PR, MACF1, MAF1, MAGOH, MANF, MAP1LC3B, MAP2K2, MAPK1IP1L, MAPRE1, MARCKS, MARCKSL1, MAZ, MBD2, MCL1, MCTS1, MDH1, MDH2, MDM4, MED10, MEF2C, METAP2, MGAT1, MGST3, MIDN, MIF, MKNK2, MLEC, MLF2, MORF4L1, MORF4L2, MPC1, MPC2, MPG, MPHOSPH8, MRFAP1, MRPL14, MRPL18, MRPL20, MRPL33, MRPL34, MRPL36, MRPL41, MRPL43, MRPL51, MRPL52, MRPL54, MRPL57, MRPS15, MRPS18C, MRPS21, MRPS34, MRPS6, MSN, MT-ATP6, MT-CO1, MT-CO2, MT-CO3, MT-CYB, MT-ND1, MT-ND2, MT-ND3, MT-ND4, MT2A, MTCH1, MTDH, MTPN, MXD4, MYADM, MYCBP2, MYDGF, MYH9, MYL12A, MYL12B, MYL6, MZT2A, MZT2B, N4BP2L2, NAA10, NAA38, NACA, NAMPT, NANS, NAP1L1, NAP1L4, NASP, NCOR1, NDFIP1, NDUFA1, NDUFA12, NDUFA2, NDUFA3, NDUFA6, NDUFAB1, NDUFAF3, NDUFB1, NDUFB10, NDUFB11, NDUFB2, NDUFB3, NDUFB4, NDUFB5, NDUFB6, NDUFB7, NDUFB8, NDUFB9, NDUFC1, NDUFC2, NDUFS5, NDUFS6, NDUFS8, NDUFV2, NEDD8, NENF, NFKB1, NFKBIA, NFKBIZ, NHP2, NICOL1, NKTR, NME1, NME3, NOL7, NONO, NOP10, NPC2, NR3C1, NR4A1, NR4A2, NSA2, NSMCE3, NUCB1, NUCB2, NUCLEOLIN, NUDC, NUDT4, NUTF2, OCIAD2, ODC1, ORMDL1, OS9, OST4, OSTC, OSTF1, P4HB, PA2G4, PABPC1, PABPC4, PABPN1, PAFAH1B1, PAIP2, PARK7, PARP1, PCBP1, PCBP2, PCMT1, PCMTD1, PDAP1, PDCD10, PDCD5, PDCD6, PDIA3, PDIA6, PDXK, PEBP1, PET100, PFDN2, PFDN5, PFN1, PGAM1, PGK1, PGLS, PHB1, PHB2, PHF20, PHPT1, PIM3, PIN1, PKM, PLP2, PMAIP1, PNRC1, POLE4, POLR1D, POLR2E, POLR2F, POLR2J, POLR2K, POLR2L, POMP, PPA1, PPDPF, PPIA, PPIB, PPM1G, PPP1CA, PPP1CC, PPP1R10, PPP1R14B, PPP1R15A, PPP1R18, PPP1R7, PPP2CA, PPP4C, PRDM1, PRDX1, PRDX2, PRDX3, PRDX4, PRDX5, PRDX6, PRELID1, PRKAR1A, PRMT1, PRMT2, PRR13, PRRC2C, PSAP, PSMA1, PSMA2, PSMA3, PSMA4, PSMA5, PSMA7, PSMB1, PSMB10, PSMB2, PSMB3, PSMB4, PSMB5, PSMB6, PSMB7, PSMB8, PSMB9, PSMC1, PSMC3, PSMC4, PSMC5, PSMC6, PSMD11, PSMD13, PSMD14, PSMD4, PSMD7, PSMD8, PSME1, PSME2, PSMG2, PTBP1, PTMA, PTMS, PTP4A1, PTP4A2, PTPN1, PTPN2, PTPRC, PUF60, PYCARD, RAB11A, RAB14, RAB1A, RAB2A, RAB5C, RAB7A, RAB8A, RAB8B, RAC1, RAC2, RAD21, RAD23A, RALA, RALY, RAN, RANBP1, RAP1A, RAP1B, RBBP4, RBCK1, RBM17, RBM3, RBM39, RBM6, RBM8A, RBMX, RBX1, REEP5, RER1, REXO2, RGS1, RGS10, RGS2, RHEB, RHOA, RHOB, RHOG, RILPL2, RNASEH2C, RNASET2, RNF114, RNF145, RNF149, RNF181, RNF19A, RNF213, RNF7, RNH1, RNMT, RNPS1, ROCK1, ROMO1, RPA3, RPL10, RPL11, RPL12, RPL13, RPL13A, RPL14, RPL15, RPL17, RPL18, RPL19, RPL21, RPL22, RPL22L1, RPL23A, RPL24, RPL26, RPL27, RPL28, RPL29, RPL30, RPL32, RPL34, RPL35, RPL35A, RPL36, RPL37, RPL38, RPL39, RPL4, RPL41, RPL5, RPL7, RPL8, RPL9, RPLP0, RPLP1, RPLP2, RPN2, RPS10, RPS11, RPS12, RPS13, RPS14, RPS15, RPS15A, RPS16, RPS17, RPS18, RPS19, RPS19BP1, RPS2, RPS20, RPS21, RPS23, RPS24, RPS26, RPS27, RPS27A, RPS27L, RPS28, RPS29, RPS3, RPS3A, RPS5, RPS7, RPS8, RPS9, RRBP1, RSBN1L, RSL24D1, RTF1, RTN4, RUNX3, RWDD1, S100A10, S100A11, S100A4, S100A6, SAMSN1, SAP18, SAR1A, SAR1B, SARAF, SAT2, SBDS, SCAND1, SCP2, SDCBP, SDF2L1, SDF4, SEC11A, SEC11C, SEC14L1, SEC61B, SEC61G, SERF2, SERINC1, SERPINB1, SERPINB9, SERTAD1, SF1, SF3B2, SF3B5, SF3B6, SFPQ, SFT2D1, SH3BGRL, SH3BGRL3, SH3GLB1, SH3KBP1, SIAH2, SIVA1, SKP1, SLC25A3, SLC25A5, SLC25A6, SLC3A2, SLIRP, SMARCB1, SMCHD1, SMDT1, SMIM7, SNF8, SNRNP70, SNRPB, SNRPB2, SNRPC, SNRPD1, SNRPD2, SNRPD3, SNRPE, SNRPF, SNRPG, SNRPN, SNU13, SNW1, SNX2, SNX3, SNX6, SOCS3, SOD1, SOD2, SON, SP100, SPCS1, SPCS2, SPCS3, SPTAN1, SQSTM1, SRGN, SRI, SRM, SRP14, SRP19, SRRM2, SRSF2, SRSF4, SRSF5, SRSF7, SRSF9, SS18L2, SSBP1, SSNA1, SSR1, SSR2, SSR3, SSR4, SSU72, STAT1, STAT3, STK17B, STK4, STOML2, STRAP, STUB1, SUB1, SUCLG1, SUGT1, SUMO3, SUPT4H1, SURF1, SURF4, SYAP1, SYF2, SYNGR2, TACC1, TAF10, TAF7, TAGLN2, TALDO1, TAP1, TAPBP, TAX1BP1, TBCA, TBCB, TCF25, TCP1, TECR, TERF2IP, TGFB1, TGOLN2, THOC7, TIMM13, TIMM8B, TIMP1, TKT, TLN1, TM9SF3, TMA7, TMBIM4, TMBIM6, TMCO1, TMED10, TMED2, TMED4, TMED9, TMEM147, TMEM14B, TMEM14C, TMEM160, TMEM165, TMEM179B, TMEM208, TMEM219, TMEM230, TMEM243, TMEM248, TMEM256, TMEM258, TMEM259, TMEM50A, TMEM59, TMSB10, TMSB4X, TNFAIP3, TNFAIP8, TNFRSF14, TNRC6B, TOMM20, TOMM22, TOMM5, TOMM7, TOP1, TPI1, TPM3, TPM4, TPR, TPT1, TRA2A, TRA2B, TRABD, TRAM1, TRAPPC1, TRAPPC2L, TRMT112, TSC22D3, TSLIG1, TSPO, TSTD1, TTC3, TUBA1A, TUBA1B, TUBA1C, TUBA4A, TUBB, TUBB4B, TUFM, TXN, TXN2, TXNDC12, TXNDC17, TXNIP, TXNL1, TXNL4A, TYMP, UBA52, UBALD2, UBB, UBC, UBE2A, UBE2D2, UBE2D3, UBE2I, UBE2J1, UBE2K, UBE2L3, UBE2L6, UBE2M, UBE2N, UBE2R2, UBE2S, UBL5, UBXN1, UCP2, UFC1, UFM1, UQCC2, UQCR10, UQCR11, UQCRB, UQCRC2, UQCRFS1, UQCRH, UQCRQ, USF2, USP15, UXT, VAMP2, VAMP5, VAMP8, VAPA, VASP, VCP, VDAC1, VDAC2, VDAC3, VIM, VKORC1, VMP1, VOPP1, VPS13C, VPS28, VPS29, WASF2, WDR1, WDR83OS, WIPF1, WNK1, WSB1, WTAP, XBP1, XRCC6, XRN2, YBX1, YPEL3, YPEL5, YWHAB, YWHAE, YWHAH, YWHAQ, YY1, ZBTB38, ZC3HAV1, ZFAND5, ZFAND6, ZFP36, ZFP36L1, ZFP36L2, ZNF207, ZNF706, ZNHIT1
Column: Table2.xlsx-Sheet1-WGCNA

Paper: PMC11978647
